Gene lists read by software from the paper's tables and supplementary files (Rummagene). Names were converted to human gene symbols, whatever the organism studied; row order is not kept.

Genes (18): MMP12, MMP7, MMP24, MMP3, MMP16, MMP15, MMP8, MMP2, MMP9, MMP10, MMP13, MMP14, MMP20, MMP17, MMP23B, MMP26, MMP28, MMP27
Column: ijms-23-00146.nxml--MMP
Caption: in the EMT are MMPs -1, -2, -3, -7, -9, -14, and -28 [17,34,35,36,37,38,39,40,41] (**Table 1**)  Contribution of MMPs to cancer progression and their main proteolytic activities. Individual MMPs are involved to varying degrees in different stages of cancer progression by activating other MMPs and cleaving ECM components as well as other pericellular molecules. Further MMP substrates that are not directly related to cell–matrix and cell–cell interaction can be found in the textMMP-1MMP-2MMP-3MMP-7MMP-8MMP-9MMP-10MMP-11MMP-12MMP-13MMP-14MMP-15MMP-16MMP-17MMP-19MMP-20MMP-21MMP-23MMP-24MMP-25MMP-26MMP-27MMP-28

Paper: PMC8745566
